Source: Rummagene, which extracts columns of genes from supplementary tables. Genes are given as human symbols even where the study used another organism, and not in the table's order.

Genes (11): KCNMA1 TRPV4 TRPM7 PKD2 TRPC6 TRPM4 CFTR KCNK2 TRPC1 TRPA1 TRPV2
Column: jcmm0017-0225.nxml--Channels
Caption: that are expressed in the heart and thought to be mechanosensitive are shown in **Table 1**  Ion channels regarded as mechanosensitive in the heartSodium channelsNav1.5Nav1.6Potassium channelsTREK-1KATPSAKCAKCNQCalcium channelCav1.2Chloride channelCFTRClC-3?Non-specific cation channelsTRPA1TRPC1TRPC6TRPM4TRPM7TRPP2TRPV2TRPV4

Paper: PMC3822585
